Paper: PMC8602605
Source: Rummagene, which extracts columns of genes from supplementary tables. Genes are given as human symbols even where the study used another organism, and not in the table's order.

Column: 41598_2021_Article_1665.nxml--Genes
Caption: The top 20 FRG1 correlated genes (Supplementary Table S2), with rs cutoff ≥ 0.5**3**  Covariates present in multivariate Cox regression model in liver cancer patientsHPF1POMPUXTRREB1LMTK2NDUFC1EP300NCOA2MRPL54KMT2CPRR14LUFSP2HACD2CELF1NCOA6NDUFS5FRG1Age (Months)
Genes (17): CELF1 EP300 FRG1 HACD2 HPF1 KMT2C LMTK2 MRPL54 NCOA2 NCOA6 NDUFC1 NDUFS5 POMP PRR14L RREB1 UFSP2 UXT

Column: 41598_2021_1665_MOESM6_ESM.xlsx-Supplementary_Table_S2-Supplementary_Table_2_Top_20_correlated_genes_with_FRG1_in_different_cancer_types
Caption: RT-PCR primers were designed for FRG1, HPF1, RPL34, and EXOSC9 using Primer-BLAST23 (Supplementary Table **S1**)  Supplementary Information 6
Genes (20): CIRSR EXOSC9 HPF1 ING2 MRPL1 MRPS18C NACA NDUFC1 NSA2 PFDN5 PLRG1 RPL34 RPS3A RWDD4 SARNP SRP19 TBCA TRIM56 TTC1 UFSP2

Column: 41598_2021_1665_MOESM6_ESM.xlsx-Supplementary_Table_S2-Unnamed_4
Caption: RT-PCR primers were designed for FRG1, HPF1, RPL34, and EXOSC9 using Primer-BLAST23 (Supplementary Table **S1**)  Supplementary Information 6
Genes (20): ATP5PF ATP5PO COMMD6 CZIB EIF3K FITM2 GSTO1 HPF1 LMTK2 MRPL1 PFDN4 PFDN5 PSMG2 RPL24 RPL34 RPS29 RREB1 SPATA13 SYF2 ZNF462

Column: 41598_2021_1665_MOESM6_ESM.xlsx-Supplementary_Table_S2-Unnamed_8
Caption: RT-PCR primers were designed for FRG1, HPF1, RPL34, and EXOSC9 using Primer-BLAST23 (Supplementary Table **S1**)  Supplementary Information 6
Genes (20): ANAPC10 ATP5PO COX7B GSTO1 HPF1 LSM3 LSM6 MRPS18C NDUFAF2 NDUFS4 RPL24 RPL34 RREB1 RWDD4 SHANK2 SRSF3 THOC7 UBE2B UBE2D3 UXT

Column: 41598_2021_1665_MOESM6_ESM.xlsx-Supplementary_Table_S2-Unnamed_12
Caption: RT-PCR primers were designed for FRG1, HPF1, RPL34, and EXOSC9 using Primer-BLAST23 (Supplementary Table **S1**)  Supplementary Information 6
Genes (15): ACTA1 ANXA3 AURKB BTBD9 BTF3L4 DAD1 FPR2 GTF2B MYL6 PRDX1 PSMA6 RPF1 SMIM14 TAF13 UGT3A2

Column: 41598_2021_1665_MOESM6_ESM.xlsx-Supplementary_Table_S2-Unnamed_16
Caption: RT-PCR primers were designed for FRG1, HPF1, RPL34, and EXOSC9 using Primer-BLAST23 (Supplementary Table **S1**)  Supplementary Information 6
Genes (20): CSNK2A3 EXOSC9 FLT3LG HPF1 ING2 LEPROT MND1 MRPS18C NDUFC1 NEU3 PCYOX1 ROCK2 RPL34 SAMD4B SAP30 SLC30A6 TOR1AIP2 TREX1 UFSP2 ZNF281

Column: 41598_2021_1665_MOESM6_ESM.xlsx-Supplementary_Table_S2-Unnamed_20
Caption: RT-PCR primers were designed for FRG1, HPF1, RPL34, and EXOSC9 using Primer-BLAST23 (Supplementary Table **S1**)  Supplementary Information 6
Genes (19): ADM2 ALG12 CENPU CFAP97 DNAJC5 EXOSC9 GBA1 KIAA0319L MCUB MRPS18C PHLDB3 PRIMPOL PTER RWDD4 SLC2A4RG SPOPL TLR3 TRAPPC11 VPS29

Column: 41598_2021_1665_MOESM6_ESM.xlsx-Supplementary_Table_S2-Unnamed_24
Caption: RT-PCR primers were designed for FRG1, HPF1, RPL34, and EXOSC9 using Primer-BLAST23 (Supplementary Table **S1**)  Supplementary Information 6
Genes (18): CELF1 EP300 HACD2 HPF1 KMT2C KMT2E LMTK2 MRPL54 NCOA2 NCOA6 NDUFC1 NDUFS5 POMP PRR14L RREB1 UBL5 UFSP2 UXT

Column: 41598_2021_1665_MOESM6_ESM.xlsx-Supplementary_Table_S3-Supplementary_Table_3_Covariates_present_in_multivariate_Cox_regression_model_in_colorectal_cancer_patients
Caption: RT-PCR primers were designed for FRG1, HPF1, RPL34, and EXOSC9 using Primer-BLAST23 (Supplementary Table **S1**)  Supplementary Information 6
Genes (16): ACTA1 ANXA3 AURKB BTBD9 BTF3L4 DAD1 FPR2 FRG1 GTF2B MYL6 PRDX1 PSMA6 RPF1 SMIM14 TAF13 UGT3A2
